Gene lists read by software from the paper's tables and supplementary files (Rummagene). Names were converted to human gene symbols, whatever the organism studied; row order is not kept.

Genes (27): ARHGAP15 CRH CYP26C1 DIPK1C DLK1 DLX6 DMRT3 EMX2 FOXB2 GUCY1A1 IGFN1 LGI1 LMX1A MUC15 NR2F1 PAX2 PAX3 PGM5 RAX RSPO3 SGPP2 SIX3 SRPX2 TFAP2B TNFSF8 VAX1 ZEB2
Column: sciadv.adx2127_sm.pdf-0-ID

Genes (28): ARHGAP15 CRH CYP26C1 DIPK1C DLK1 DLX6 DMRT3 EMX2 FOXB2 GUCY1A1 IGFN1 LGI1 LMX1A MUC15 NR2F1 PAX2 PAX3 PGM5 RAX RSPO3 SGPP2 SIX3 SRPX2 TFAP2B TNFSF8 VAX1 XK ZEB2
Column: sciadv.adx2127_sm.pdf-0-Name

Genes (40): ALDH1A2 ANGPT2 ATP6V1B1 CDH6 CDH9 COL2A1 DCN DKK1 DLX5 FBLN7 FOXC1 FOXE3 FOXG1 GAD1 GAS1 GREB1L HAPLN1 ITGA8 LHX2 LHX5 LIX1 LMO1 MEIS1 MEIS2 MMRN1 NR2F2 OTOGL PAX6 PITX2 POU4F1 PRTG PTPRT SEZ6L SLN SP5 TP63 VSX2 VWF ZBTB16 ZNF503
Column: sciadv.adx2127_sm.pdf-1-ENSG00000205221; sciadv.adx2127_sm.pdf-1-VIT

Genes (36): ABCA4 ADAM28 ANKRD1 ARID3C BOC CACNA2D4 CNTN4 COL3A1 COL6A6 EPHA4 ERP27 FLRT3 GDF6 HEY1 HTR1E IFI16 LRRN3 LUM MAB21L2 MSX2 NKX2-6 NOG RSPO1 SLITRK6 TFAP2A TGFB2 TMEM88 TMPRSS13 TNFSF15 TRIM55 TRMT9B WLS WNT1 WNT5B ZEB1 ZFHX4
Column: sciadv.adx2127_sm.pdf-2-ENSG00000189056

Genes (37): ABCA4 ADAM28 ANKRD1 ARID3C BOC CACNA2D4 CNTN4 COL3A1 COL6A6 EPHA4 ERP27 FLRT3 GDF6 HEY1 HTR1E IFI16 LRRN3 LUM MAB21L2 MSX2 NKX2-6 NOG RSPO1 SLITRK6 TFAP2A TGFB2 TMEM88 TMPRSS13 TNFSF15 TRIM55 TRMT9B WLS WNT1 WNT5B XK ZEB1 ZFHX4
Column: sciadv.adx2127_sm.pdf-2-RELN

Genes (42): ADAMTS9 ALPK2 AQP1 BMP5 BTBD17 C5 CCDC92 CNTFR CYP26A1 DMBX1 ENPEP EYA1 FST FZD1 GATA3 GLIS3 HAS2 IER5L IGFBP5 IRX1 IRX5 ISL1 LRP2 LRRC4C LRRN4 NIPAL4 NPPB PCDH8 PKDCC RAI1 SCD5 SCUBE3 SEMA3D SEMA6D SMOC1 SOX5 SULF1 TGFBI TNFRSF19 WNT6 YAF2 ZNF467
Column: sciadv.adx2127_sm.pdf-3-ENSG00000162951; sciadv.adx2127_sm.pdf-3-LRRTM1

Genes (40): ADAMTS18 BMP4 BNC1 CA3 CAMK1G CDKN2B DLC1 EFNB1 EMP1 EPAS1 EYA2 FREM1 IKZF2 IRX3 KANK4 LEF1 LRRN2 MAF MAPK10 MXRA5 NCAM1 P2RY6 PAMR1 PAPPA PAPPA2 PCDH7 PCDHGB6 RTN4RL1 SCUBE1 SDK2 SHISA2 SLIT3 SOAT1 SOX6 TCIM TM4SF1 TNC VGLL1 VTCN1 ZIC1
Column: sciadv.adx2127_sm.pdf-4-ENSG00000182580

Genes (41): ADAMTS18 BMP4 BNC1 CA3 CAMK1G CDKN2B DLC1 EFNB1 EMP1 EPAS1 EYA2 FREM1 IKZF2 IRX3 KANK4 LEF1 LRRN2 MAF MAPK10 MXRA5 NCAM1 P2RY6 PAMR1 PAPPA PAPPA2 PCDH7 PCDHGB6 RTN4RL1 SCUBE1 SDK2 SHISA2 SLIT3 SOAT1 SOX6 TCIM TM4SF1 TNC VGLL1 VTCN1 XK ZIC1
Column: sciadv.adx2127_sm.pdf-4-EPHB3

Genes (42): ACKR3 ADAMTS6 APLNR BMP2 CDH11 COL9A2 CPE DLL1 EFNA1 EFNB2 ENC1 FBN2 FJX1 FREM2 FRZB FZD2 FZD8 GABRP GREM1 IGF2 KDM6B KIF26B LAMB1 LPAR1 NAALAD2 NEDD9 PCDH17 PCDHGC4 PHC2 PKNOX2 PLXNA2 PRRT4 RHOU RUNX1 SKIDA1 TBC1D9 TENM4 TFPI TGM2 TNFAIP3 UNC5C ZNF521
Column: sciadv.adx2127_sm.pdf-5-ENSG00000019549; sciadv.adx2127_sm.pdf-5-SNAI2

Genes (25): ARHGAP29 ATP2B1 CCKBR CDH4 COL5A1 CRB2 DACT1 FBN1 FEZF1 FLRT2 GLI3 GPC3 HAND1 HGSNAT ID4 IGFBP3 ITPRID2 JCAD MACROH2A2 MMP9 SSBP2 TANC2 TIMP3 TNRC18 TPBG
Column: sciadv.adx2127_sm.pdf-6-ENSG00000164292

Genes (26): ARHGAP29 ATP2B1 CCKBR CDH4 COL5A1 CRB2 DACT1 FBN1 FEZF1 FLRT2 GLI3 GPC3 HAND1 HGSNAT ID4 IGFBP3 ITPRID2 JCAD MACROH2A2 MMP9 SSBP2 TANC2 TIMP3 TNRC18 TPBG XK
Column: sciadv.adx2127_sm.pdf-6-RHOBTB3

Genes (29): CLC CSRP1 CYP4F22 DPEP3 FAM217B HHLA1 HSPA2 INPP5F KDM5D LGALS14 LRRC61 MAG MRO MT1F MYH2 PCDH15 TAF9B TCEAL2 TCEAL5 TRDN ZNF208 ZNF257 ZNF528 ZNF558 ZNF619 ZNF714 ZNF728 ZNF729 ZXDA
Column: sciadv.adx2127_sm.pdf-7-ID; sciadv.adx2127_sm.pdf-7-Name

Paper: PMC12851038
